Paper: PMC9528698 (part 41 of 51)
Source: Rummagene, which extracts columns of genes from supplementary tables. Genes are given as human symbols even where the study used another organism, and not in the table's order.

Column: NIHMS1835045-supplement-Supp_table_30.xlsx-TTN_control-Gene
Caption: Mesothelial (Figs. 3D, S19-21, Table S29). Shared DEGs occurred across all and between genotypes (**Table S30**)
Genes (441): ABLIM3, ACSL3, ACSL5, ACSM3, ADAMTS15, ADAMTSL2, ADIPOR2, AFAP1, AFAP1L1, AFF1, AGAP3, AGO2, AHDC1, AKT3, ALG13, ANKRD11, ANKS1A, AOX1, ARAP3, ARHGAP26, ARHGEF7, ARL17B, ARRDC2, ART1, ATAD2, ATP10A, ATP10D, ATP11B, ATP7B, ATP9A, ATXN3, AVIL, B4GALT1, BACH2, BAIAP2, BCKDHB, BCL2, BCL2L11, BCORL1, BCR, BICC1, BICDL1, BPTF, C2CD2, CACNB4, CAMKK1, CARMIL1, CASP9, CBFA2T3, CCDC146, CCDC92, CCM2L, CCND3, CCNH, CDC42BPB, CDC42EP4, CDC42EP5, CDC42SE1, CDH23, CDK14, CEMIP, CEP120, CERK, CHST15, CHST3, CIT, CKB, CLDN1, CLEC1A, CLMN, CMKLR1, CNOT12, CNTRL, COBL, COL25A1, CORO2B, CPAP, CRACDL, CREB5, CREM, CSAD, CSNK1E, CSRNP1, CTDSPL, CTIF, CTSH, CYRIA, DCUN1D2, DDX27, DENND2A, DENND2C, DENND3, DIP2C, DLG5, DLGAP4, DOC2A, DOC2B, DOCK5, DOCK6, DOCK9, DSCAML1, DUSP2, EBF4, EEPD1, EGFR, EHBP1, ELL2, ELMO1, ELN, ELOVL7, EPAS1, EPB41L2, EPB41L3, EPB41L5, EPGN, EPHB4, ERGIC1, ERI2, ERN1, ESYT2, EXOC3L2, EZR, FAM120A, FAM20C, FAM78A, FARP1, FBRSL1, FGD5, FGF14, FGFR1, FKBP5, FMNL1, FMNL2, FMNL3, FNDC3B, FOSB, FZD4, GABBR1, GABRB2, GALNT18, GALNT7, GDF7, GFOD1, GLI3, GMNN, GNAI2, GNB5, GPCPD1, GPHRB, GRAMD2B, GRAMD4, GRB10, GSE1, HAS1, HBA1, HBA2, HBB, HCLS1, HEG1, HELB, HIC2, HIVEP2, HMCES, HMGCS1, HPCAL1, HS6ST1, ICA1L, ID4, IFFO2, IFT54, IGSF9B, INSR, INTS3, IQCN, IQSEC1, IRAK3, ITGA5, ITGA9, ITPK1, JARID2, JDP2, JMY, JUP, KALRN, KANSL1, KATNAL1, KCNN3, KCNT2, KCTD1, KCTD8, KIAA0825, KLF12, KLF7, KLF9, KRT19, KSR1, LAMB1, LARGE1, LAYN, LDLR, LDLRAD4, LENG8, LIFR, LMBR1, LMTK2, LNX1, LOXL1, LPL, LRP2, LRP5, LRRC1, LRRN2, LSS, LYST, MAN1C1, MAP4, MAP4K2, MARK4, MB, MBOAT2, MCF2L, MEF2D, MGLL, MICAL2, MLLT1, MLLT3, MMP28, MN1, MTF1, MTMR14, MYL2, MYO5C, NASP, NAV2, NBPF15, NBPF20, NBPF9, NCALD, NCK2, NCKIPSD, NCOR2, NDE1, NET1, NHSL1, NHSL3, NINJ2, NOS1AP, NOTCH4, NOVA2, NPIPA1, NPPA, NRG1, NTNG1, NUMBL, NUP160, OTUD7A, P2RY8, PABIR3, PACSIN2, PAPPA, PARD3B, PARP8, PARVB, PCDH19, PCNX2, PDE4B, PDE8A, PDE9A, PDGFC, PDXK, PDZD2, PELI2, PER1, PFKFB3, PHC2, PHF10, PIGZ, PINK1, PIP4K2A, PIP5K1C, PKD1, PKD2, PKIG, PLEKHG1, PLEKHG2, POLR3C, PPP1CB, PPP1R16B, PPP2R2D, PRDM11, PRDM6, PRELID2, PRG4, PRKAB1, PRKAR2A, PRKCE, PRKX, PRSS23, PSD3, PTPN18, PTPRM, PTPRQ, PTPRZ1, PWWP3B, PXN, RAB11FIP3, RADIL, RAI1, RASIP1, RASL10A, RASSF2, REPS2, RIN3, RNF115, ROR2, RORA, RPS6KA2, RPS6KA5, RREB1, RYBP, SAP30L, SASH1, SCARB1, SEPTIN9, SERP2, SFMBT2, SH2D3C, SH3BGRL2, SH3PXD2A, SH3RF1, SH3RF3, SIN3B, SIRT5, SKI, SKIL, SLC16A2, SLC22A23, SLC25A27, SLC25A28, SLC25A33, SLC39A8, SLC4A7, SLC66A2, SLC75A1, SLC7A2, SLCO2A1, SLCO3A1, SLFN11, SLIT3, SMAD3, SMAP2, SMARCA2, SMCHD1, SNED1, SNRK, SNX24, SOS2, SPAG9, SPRED2, SPSB1, SREBF2, SRGAP2, SSBP3, SSC5D, ST3GAL1, ST3GAL4, STARD3, STK24, STK39, STX2, SUSD6, SVEP1, TACC1, TAF13, TAMALIN, TBC1D10A, TBC1D16, TBC1D19, TBCD, TBL1X, TCF7L1, TEX2, TFDP1, TFEB, TIPARP, TLE1, TLN2, TMC7, TMCC3, TMEM132C, TMEM233, TMEM63A, TMPO, TNFAIP8, TNFRSF21, TNS1, TOM1L2, TPO, TRAF5, TRIM62, TSC22D3, TSHZ3, TSPAN9, TTC7A, TTYH2, UBN2, UBTD2, UNC13B, UNC5B, USP13, USP36, USP6NL, VAV2, WASF2, WDR47, WNK1, WNT9A, WWC1, XAF1, YBX3, YPEL1, YWHAZ, ZBTB46, ZBTB8A, ZDHHC13, ZDHHC14, ZDHHC9, ZFHX3, ZFYVE28, ZMAT1, ZNF121, ZNF14, ZNF189, ZNF251, ZNF274, ZNF471, ZNF516, ZNF704, ZNF750, ZNF782, ZNF827

Column: NIHMS1835045-supplement-Supp_table_21_8.xlsx-LMNA_control-Gene
Genes (384): ABCC5, ABHD2, ABLIM1, ABO, ABTB2, ACSF2, ACSL1, ADAM10, ADAMTSL1, ADCY2, ADGRG7, ADRA1B, AFAP1L2, AFF3, AGMO, AKAP13, AKT3, AMOTL1, ANKRD29, ANKRD36, ANKS1B, ANXA5, APBB2, APPBP2, ARHGAP10, ARHGAP21, ARHGAP22, ARHGAP26, ARHGEF26, ARHGEF7, ARID1B, ARL15, ASAP1, ASAP2, ATL1, ATP10A, ATP10D, ATP2C1, ATP9A, B3GALNT2, B3GLCT, BACH2, BBS2, BBS4, BCL2L11, BCL7A, BMP4, BTRC, CACNA1C, CADM1, CARMIL1, CBLN1, CCDC171, CCDC68, CCDC7, CCN2, CCND1, CCND3, CDH2, CDK15, CDK8, CDYL2, CENPE, CERS6, CHST3, CHST7, CLMN, CNBD1, CNKSR3, COL13A1, COL21A1, COL4A1, COL4A3, COL4A4, COL6A6, COLEC12, COLGALT2, CORIN, CPEB3, CRACD, CRPPA, CTDSPL, CUL4B, DAPK1, DCDC2C, DDAH1, DENND4C, DGKE, DGKH, DHX15, DIAPH1, DOCK5, DOCK9, DOK5, DYNC2LI1, EAF2, EDNRA, EEF2K, EFHD1, EFR3A, EGFR, ELAPOR2, ELF1, ELL2, ELP2, ENOX1, EPHA3, ERO1B, EVI5, EVL, EXT1, FAM117B, FBXL2, FBXL4, FCHSD2, FGF14, FGFR1OP2, FHL1, FIGN, FMNL2, FN1, FNBP1L, FNIP2, FOSB, FOXN3, FOXO1, FOXO3, FOXP1, GALNT18, GAREM1, GATA6, GDNF, GLDN, GLIS1, GLYATL2, GMCL1, GNAI1, GNB5, GPCPD1, GPI, GPM6B, GRB10, GREB1, GSDME, HBB, HEG1, HES4, HEY1, HMGCLL1, HTR4, HYCC1, IFNGR2, IGF1R, IGFBP2, IL1RAPL1, IMPA1, INPP4A, INPP5A, IQGAP2, ITGA1, ITGA10, ITGB5, ITGB8, IVNS1ABP, JARID2, JPH1, KALRN, KANK1, KDM3A, KDM6A, KHDRBS3, KIAA0513, KIAA1549L, KIF13B, KIF5C, KITLG, KLF12, KLF2, KLF7, KLHL29, LAMB1, LDLRAD4, LGR5, LIN7A, LONRF2, LRCH1, LRRC17, MALRD1, MAMDC2, MAP1B, MAP2, MAP4, MAP4K5, MASP1, MCOLN2, MED13L, MEGF6, MEOX2, MICAL2, MIPEP, MLLT3, MRTFA, MTMR12, MTSS1, MTUS1, MXRA7, MYO1D, MYO9A, MYRIP, NAALADL2, NAP1L1, NCKAP5, NCOA3, NDC80, NDE1, NEDD4, NFATC2, NHSL1, NIBAN1, NOSTRIN, NPPA, NPPB, NRCAM, NRXN3, NWD1, OGA, OSBPL6, PACRG, PACSIN2, PAG1, PAM, PAPLN, PARVB, PAWR, PCMTD2, PDGFA, PDLIM1, PDS5A, PDZD2, PEAK1, PER1, PHACTR1, PHLDA1, PHLPP1, PIK3CA, PIWIL4, PLEKHA1, PLEKHH2, PLSCR4, PLXDC2, PLXNA2, PNPLA7, POC1B, POLA1, POSTN, PPM1B, PPP1CB, PPP6R3, PRICKLE2, PRIMA1, PRKCE, PRKD3, PRKX, PRR16, PTPDC1, PTPN13, PTPN21, PTPN9, PTPRG, RAB11FIP3, RAB8B, RABEP1, RADIL, RANBP17, RAPGEF2, RAPGEF5, RASA2, RASAL2, RBPMS, REPS1, REPS2, RERE, RGCC, RGN, RGS11, RHOBTB3, RIMKLB, RNF115, RNF144A, RNF217, RNF38, ROR1, RPS6KA5, RYR3, SAMD5, SCAF8, SEPTIN11, SESN3, SEZ6L, SGIP1, SH3RF3, SHROOM1, SHROOM3, SIN3B, SLC15A2, SLC22A15, SLC25A45, SLC44A1, SLX4IP, SMARCC1, SMCHD1, SMURF2, SMYD3, SNCAIP, SORBS1, SORT1, SPIN1, SPINK13, SPRED2, SPSB1, SSX2IP, STIM1, STK17B, STK24, STK39, SUB1, SUPT3H, SUSD4, SYNPO2, SYT17, SYTL4, TAF4B, TBC1D1, TBC1D32, TENM4, TESPA1, TET3, TFDP2, THSD4, TIPARP, TJP1, TMEM131L, TMEM132C, TMEM144, TMEM204, TMEM50B, TNFAIP3, TOP6BL, TOR1AIP1, TPD52L1, TPM1, TRIO, TSC22D3, TSHZ1, TSPAN5, TTC39B, TUB, UACA, UBAP2, UBE2E2, UGP2, ULK2, UNC13B, USP54, UTRN, VAV3, VIPR2, WASF2, WDFY2, WNK3, XG, XPO1, YPEL1, ZBTB20, ZFAND5, ZMAT1, ZNF235, ZNF365, ZNF385D, ZNF438, ZNF704, ZNF793, ZNF814, ZSWIM6

Column: NIHMS1835045-supplement-Supp_table_21_8.xlsx-PKP2_control-Gene
Genes (145): AFF1, AFF3, AGMO, AKAP13, AKT3, AMOTL1, ANOS1, APBB2, ARHGAP10, ARHGAP21, ARHGEF26, ARID1B, ARL15, ASAP1, ATP10A, ATP10D, AUTS2, BACH2, BMP4, CACNA1C, CADPS2, CARMIL1, CCN2, CCND3, CD99, CERS6, CHST7, CLMN, CNKSR3, COLEC12, CRACD, DAPK1, DDAH1, DGKH, DOCK9, EDIL3, EFHD1, ELMOD1, ENOX1, ENOX2, EXT1, FAM174B, FCHSD2, FMNL2, FNIP2, FOSB, FOXO3, FOXP1, GALNT13, GLIS1, GLYATL2, GPM6B, GREB1, HAPLN1, HS3ST3B1, IL1RAPL1, IQGAP2, ITGA1, ITGA10, JARID2, KALRN, KANK1, KCNAB1, KHDRBS3, KIAA1549L, KIF13B, KIF5C, KITLG, KLF12, LIPH, LRMDA, LRRC17, MALRD1, MAP2, MEAK7, MED13L, MEOX2, MLLT3, MME, MRTFA, MTSS1, MTUS1, MYO1D, NCKAP5, NFATC2, NHSL1, NIBAN1, NRXN3, OMD, PACSIN2, PAG1, PAPLN, PAWR, PDE7B, PDGFD, PDZD2, PEAK1, PHLDA1, PITPNM2, PLA2R1, PLEKHH2, PLSCR4, PLXDC2, PLXNA2, POSTN, PRKX, PRR16, PTPN13, PTPN9, RAB8B, RABEP1, RAPGEF2, RAPGEF5, RASAL2, REPS1, RGS7BP, RND3, RNF115, RNF144A, ROR1, RUNX2, RYR3, SDK1, SEMA5A, SESN3, SGIP1, SH3RF3, SHROOM3, SLC44A1, SNCAIP, SPRED2, SSR3, SSX2IP, STK17B, STK39, SUSD4, TENM4, THSD4, TIPARP, TMEM131L, TNS3, TRIO, UACA, ZMAT1, ZNF235

Column: NIHMS1835045-supplement-Supp_table_21_8.xlsx-PVneg_control-Gene
Genes (214): ABCC5, ABO, ADRA1B, AFAP1L2, AFF3, AGMO, AHDC1, AMOTL1, ANKRD6, ANKS1B, ANO1, APPBP2, ARHGAP10, ARHGEF26, ARHGEF6, ARL15, ASAP1, ATP10A, AUTS2, BACH2, BICD1, BMP5, BTBD9, CADM1, CARMIL1, CCND3, CDK15, CDR2, CENPP, CEP89, CERS6, CHN1, CLMN, CLMP, CLSTN1, CLYBL, CNBD1, CNIH3, CNKSR3, COL21A1, COL8A1, COLEC12, COLGALT2, CPEB3, CRACD, CRPPA, CSGALNACT1, CSMD1, CSRNP3, CTDSPL, CYTH3, DCLK2, DDAH1, DENND6B, DHRSX, DOCK9, DOK5, EDIL3, EEF2K, EEIG2, EFHD1, ENOX1, ENTREP1, EPHA3, EVA1C, EXT1, FAM174B, FBN2, FBXL20, FBXO42, FGF14, FNIP2, FOXN3, FOXO3, FOXP1, FREM1, GNAI1, GNG7, GPI, GPR137B, HAPLN1, HS3ST3B1, IFT46, IL1RAPL1, INO80D, IQGAP2, ITGB8, JARID2, KALRN, KANK1, KCNAB1, KCNN3, KDM2B, KIF13A, KIF13B, KLF12, KLF7, LAMB1, LIMD1, LIN7A, LMO7, LRMDA, LRRTM4, MALRD1, MAML3, MED13L, MEOX2, MIB1, MLLT3, MRTFA, MTUS1, MXRA7, MYO1D, NCKAP5, NCOA3, NEDD4, NFATC2, NHSL1, NIBAN1, NRXN3, NTM, OSBPL10, OSBPL6, PACSIN2, PAM, PARVB, PCSK6, PDE7B, PDGFC, PDS5A, PDZD2, PEAK1, PHLDA1, PITPNM2, PLCB4, PLCE1, PLEKHA2, PLOD1, PLXDC2, PLXNA2, POSTN, PRKCE, PRKCH, PRKX, PRTG, PTPN13, PTPN9, QRICH1, RABGAP1L, RAPGEF5, RASA2, RBPMS, REPS1, RERE, RGS7BP, RNF115, RNF150, ROR1, SAMD5, SEMA5A, SESN3, SEZ6L, SGIP1, SGK3, SHROOM3, SHROOM4, SLC25A18, SLC26A3, SLC27A6, SLC30A10, SLC44A1, SMOC2, SORBS1, SORCS1, SORT1, SOX8, SPECC1, SPRED2, STIM1, STK17B, STK39, STOX2, STX8, SULF1, SVIL, SYNPO2, TAFA5, TBC1D1, TBC1D19, TENM4, TGFB2, THSD4, TLL2, TMEM131L, TMEM132C, TMEM71, TNS3, TOP6BL, TOR1AIP1, TPD52L1, TRAK1, USP54, VAV3, WASF2, XG, XPO1, YPEL1, ZBTB46, ZFHX3, ZMAT1, ZNF263, ZNF365, ZNF44, ZNF586

Column: NIHMS1835045-supplement-Supp_table_21_8.xlsx-RBM20_control-Gene
Genes (131): AFF3, AGMO, ANO1, ANOS1, ARHGAP10, ARHGAP22, ARHGEF26, ARL15, ASAP1, ATP10A, ATP10D, BACH2, BICD1, CADM1, CCN2, CCND3, CDYL2, CERS6, CLMN, CMYA5, COL8A1, COLGALT2, CRACD, CRIM1, CSRNP3, DAPK1, DDAH1, DOCK9, DOK5, EDIL3, EDNRA, ENOX1, EPHA3, FBN2, FCHSD2, FGF14, FOXO3, FOXP1, GLYATL2, GNAI1, GPCPD1, GPM6B, GPT2, HAPLN1, HBB, HEY1, HS3ST3B1, IGFBP2, IQGAP2, ITGA1, ITGA10, KALRN, KCNAB1, KHDRBS3, KIF13B, KIF5C, KLF12, LEF1, LIPH, LMO7, LTBP2, MALRD1, MAP2, MED13L, MEOX2, MOXD1, MTSS1, MTUS1, MYEF2, MYO1D, NDST4, NIBAN1, NPPB, NRK, NRXN3, OMD, OSBPL10, PAM, PDE7B, PDZD2, PEAK1, PHLDA1, PI16, PLCB4, PLEKHH2, PLSCR4, PLXDC2, PLXNA2, POSTN, PRKCH, PRKX, PRR16, PTPDC1, PTPN13, PTPN9, RANBP17, RAPGEF2, RAPGEF5, RASA2, RCAN2, RGCC, RHOBTB1, RNF115, RNF150, ROR1, RUNX2, SAMD5, SESN3, SEZ6L, SGIP1, SHROOM3, SHROOM4, SLC15A2, SLC46A3, SMOC2, SORBS1, SORT1, SSX2IP, STK17B, STK39, SYNPO2, TENM4, THBS4, TIPARP, TMEM131L, TNS3, TOP6BL, TPM1, UACA, UBE2E2, ZMAT1

Column: NIHMS1835045-supplement-Supp_table_21_8.xlsx-TTN_control-Gene
Genes (579): ABCC5, ABHD2, ABLIM1, ABLIM3, ABO, ACSL1, ACTA1, ADAM10, ADAMTS5, ADAMTS8, ADGRD1, ADRA1B, AFAP1L2, AFF3, AGMO, AGPS, AKAP13, AKAP6, AKT3, AMOTL1, ANKRD28, ANKRD36B, ANKRD6, ANKS1A, ANKS1B, ANO1, ANOS1, ANXA5, AOPEP, APBB2, ARHGAP10, ARHGAP12, ARHGAP18, ARHGAP21, ARHGAP22, ARHGAP24, ARHGAP26, ARHGEF26, ARHGEF6, ARHGEF7, ARL15, ASAP1, ASAP2, ASCC3, ASPN, ATL1, ATOSA, ATP10A, ATP10D, ATP2C1, ATP9A, ATXN1, AUTS2, BACH2, BCL7A, BICD1, BICRAL, BMP4, BMP6, BNIP3L, BTBD8, BTN3A1, BTRC, C1orf198, C2CD5, C5, CACNA1C, CADM1, CADPS2, CAMTA1, CARMIL1, CCDC102B, CCDC171, CCDC28A, CCDC68, CCDC7, CCN2, CCND1, CCND3, CCNG2, CD99, CDH2, CDK15, CDK6, CDK8, CDKL1, CENPC, CEP290, CERS6, CFH, CHN1, CHST7, CLMN, CLMP, CLYBL, CMYA5, CNBD1, CNKSR3, COBLL1, COL4A1, COL4A3, COL4A4, COL6A6, COL8A1, COLEC12, COLGALT2, CORIN, CORO2A, CPEB3, CPED1, CRACD, CRADD, CREB5, CRIM1, CRPPA, CSNK1G3, CSRNP3, CTBP2, CTDSPL, CUL4B, CXCL13, CYP19A1, DAPK1, DCAF6, DCBLD2, DCDC2C, DDAH1, DDX60, DDX60L, DEMA1, DENND1A, DENND4C, DERA, DGKB, DGKH, DIO2, DIPK1C, DNAI3, DOCK1, DOCK11, DOCK5, DOCK9, DOK5, DST, DTX4, DYNC2LI1, DZANK1, ECHDC2, EDIL3, EDNRA, EEF2K, EEIG2, EFHD1, EFR3A, EGFR, ELAPOR2, ELF1, ELP1, ELP2, ELP4, ENOX1, ENOX2, ENPP1, ENTREP1, EPHA3, ERGIC1, ESYT2, ETV5, EVI5, EXT1, EZH1, F2R, FAM111A, FAM117B, FAM13A, FAM174B, FBXL20, FBXO32, FBXO38, FBXO42, FCHO2, FCHSD2, FGD4, FGF14, FIGN, FMNL2, FMO3, FN1, FNBP1, FNBP1L, FNIP2, FOXN3, FOXO3, FOXP1, FRY, FRZB, GAB1, GALNT13, GALNT7, GAREM1, GATA6, GCNA, GLI3, GLIS1, GLT8D2, GLYATL2, GNAI1, GNB5, GOLIM4, GPCPD1, GPI, GPM6B, GPR137B, GRAMD1C, GRB10, GREB1, GUCY1A2, HACE1, HAPLN1, HEG1, HERC1, HEY1, HMGCLL1, HPS3, HS3ST1, HS3ST3A1, HS3ST3B1, HTR4, HYCC1, ICA1L, IGF1R, IGFBP2, IL1RAPL1, IMPA1, INPP4A, INPP5A, IQGAP2, IRS1, IRS2, ITGA1, ITGA10, ITGB5, ITGB8, IVNS1ABP, JAK1, JAK2, JARID2, JAZF1, JCAD, JMY, KALRN, KANK1, KAT2B, KBTBD12, KCNAB1, KCNMB4, KCNQ3, KCTD3, KCTD9, KDM3A, KIAA1549L, KIF13B, KIF5C, KITLG, KLF12, KLF7, KLHL24, KLHL29, KLHL35, LAMB1, LDLRAD3, LDLRAD4, LGR5, LIN7A, LIPH, LMO7, LRCH1, LRMDA, LRRC17, LRRC3B, LRRTM4, LTBP2, MACF1, MALRD1, MAMDC2, MAML3, MAP1B, MAP2, MAP3K3, MAP3K4, MAP3K5, MAP4K3, MAP4K5, MASP1, MB, MBNL3, MBOAT2, MCOLN2, MCOLN3, MED13L, MEOX1, MEOX2, MFAP5, MIS18BP1, MLLT3, MME, MOB3B, MOXD1, MTMR12, MTSS1, MTUS1, MUSK, MXI1, MYEF2, MYO1D, MYO5B, MYO9A, N4BP2L1, NAALADL2, NAB1, NAP1L1, NBEA, NCKAP5, NCOA2, NCOA3, NDC80, NDE1, NDST4, NEDD4, NFATC2, NHSL1, NIBAN1, NIN, NINL, NLGN4Y, NLRP1, NOX4, NPAS3, NPPA, NPPB, NREP, NRK, NRXN3, NUBPL, OGA, OMD, OSBPL6, P2RY1, PACSIN2, PAG1, PALLD, PALM2AKAP2, PAM, PARP15, PC, PCMTD2, PCOLCE2, PCSK6, PDE7B, PDGFA, PDGFC, PDGFD, PDLIM1, PDS5A, PDZD2, PEAK1, PER1, PGR, PHACTR1, PHLDA1, PI16, PIK3CA, PIWIL4, PLA2R1, PLAGL1, PLB1, PLCB4, PLEKHA1, PLEKHA2, PLEKHH2, PLSCR4, PLXDC2, PLXNA2, PNPLA7, POC1B, POLA1, POSTN, PPM1B, PPP1CB, PPP6R3, PREX2, PRICKLE2, PRKAG3, PRKCE, PRKCH, PRKX, PRR16, PRTG, PTPDC1, PTPN13, PTPN21, PTPN3, PTPN9, PTPRE, PTPRG, PTPRM, PTPRT, QPCT, RAB11FIP3, RAB8B, RABEP1, RACGAP1, RADIL, RALGAPB, RANBP17, RAPGEF2, RAPGEF5, RASA2, RASAL2, RB1CC1, RBAK-RBAKDN, RCSD1, REPS1, REPS2, RETREG3, RFTN2, RFX3, RGCC, RGL1, RHOBTB3, RIMKLB, RIN2, RMND5A, RND3, RNF115, RNF130, RNF144A, RNF150, ROR1, RORA, RPH3AL, RPS6KA5, RUNX2, RYR3, SAMD5, SCN7A, SDK1, SEPTIN11, SESN1, SESN3, SETDB2, SETX, SEZ6L, SFMBT2, SGIP1, SGMS1, SH3RF3, SHROOM1, SHROOM3, SHROOM4, SLC10A6, SLC15A2, SLC22A15, SLC25A45, SLC41A2, SLC43A1, SLC44A1, SLC46A3, SLC7A2, SLC9B1, SLX4IP, SMAD7, SMC6, SMCHD1, SMOC2, SMPX, SMURF2, SNCAIP, SORBS1, SORCS1, SORT1, SOS2, SOX13, SOX8, SP110, SPATA18, SPATA9, SPIDR, SPIN1, SPINK13, SPOPL, SPRED2, SRBD1, SSX2IP, ST8SIA4, STIM1, STK17B, STK38, STK39, SUB1, SULF1, SULT1C4, SUPT3H, SUSD4, SYNPO2, SYT17, SYTL4, TBC1D1, TBC1D32, TBC1D9, TCP11L2, TENM4, TESPA1, TFDP2, TGFB2, THBS4, THSD4, TIPARP, TJP1, TLL2, TM7SF3, TMEM123, TMEM131L, TMEM132C, TMEM144, TMEM178A, TMEM204, TMEM50B, TMEM71, TNIK, TNRC6B, TNS3, TOP6BL, TPCN1, TPD52L1, TPM1, TRIO, TSC22D3, TTC39B, TTL, TULP4, UACA, UBALD2, UBE2E2, UNC13B, USP54, UTRN, VASH1, VIPR2, WASF2, WDFY2, WDR41, WIPI1, WNK2, WNT9A, WWC2, XG, XPO1, YPEL1, ZBTB20, ZDHHC21, ZFHX3, ZMAT1, ZNF208, ZNF235, ZNF263, ZNF280D, ZNF365, ZNF385D, ZNF438, ZNF518A, ZNF532, ZNF577, ZNF610, ZNF704, ZNF714, ZNF717, ZNF844, ZPLD1

Column: NIHMS1835045-supplement-Supp_table_51_13.xlsx-LMNA_control-Gene
Genes (10): CALD1, CCL4, CCL4L2, CXADR, DUSP2, KCP, PLXNA4, RYR2, SAMD12, STRIP2

Column: NIHMS1835045-supplement-Supp_table_51_13.xlsx-PKP2_control-Gene
Genes (27): ARID5B, ARL5A, CBLB, CCL3, CCL4, CD69, CRTAM, CRYBG1, CSF2, DUSP2, ELL2, FOS, FYN, GNAQ, IFNG, MGAM, NFKBID, NR4A3, PIP4K2A, RILPL2, SLC7A5, SRGN, SYTL3, TENT4B, TNFAIP3, VPS37B, ZBTB16

Column: NIHMS1835045-supplement-Supp_table_51_13.xlsx-RBM20_control-Gene
Genes (5): AOAH, CXCR4, IFT172, PDE3B, SYTL3

Column: NIHMS1835045-supplement-Supp_table_45_13.xlsx-LMNA_control-Gene
Genes (156): A2M, ACACB, ADCK2, ADCY9, ADGRG6, AKT3, ALCAM, ANTXR1, APH1B, ARHGEF10L, ARID1B, ARRDC2, AXL, CA8, CALCOCO2, CCDC40, CCND3, CCNH, CD99, CDC42EP3, CDKL5, CELF2, CERS6, CHKA, CHPT1, CLEC4E, CNRIP1, CPM, CRISPLD2, CSGALNACT1, CTDSPL, DAAM1, DDIT4, DEPTOR, DOCK5, DTNA, ELL2, ELMO1, EVA1C, FAM117B, FAM153A, FGD2, FGL2, FKBP5, FMN1, FOS, FOXN3, FOXO1, FRAT1, GAB1, GALNT2, GARNL3, GFOD1, GLIS3, GNB5, GRAMD2B, GRAPL, GRB10, GREB1, HCLS1, HERPUD1, HYAL1, IL3RA, INSR, IRAK3, KCNQ3, KLF2, KLF7, KLF9, KLRC4-KLRK1, LHFPL6, MAN1A1, MB, MITF, MRC1, MS4A4E, MTURN, MXD4, NAPSA, NCOA3, NET1, NHSL1, NOC3L, NPPA, NPPB, NUDT16, OGFRL1, PARVB, PDE3B, PDE4B, PDE4D, PDE7B, PDGFB, PDGFC, PDK4, PER1, PICALM, PIEZO1, PMS1, PRKCH, PRPS1, PSMA1, PSME4, PSTPIP2, PTEN, RAB31, RCAN1, RCSD1, RPS6KA2, RUMY1, SARAF, SERPINI2, SH2D4A, SH3BP5, SIRT5, SLC19A2, SLC1A3, SLC2A13, SMAP2, SMARCA2, SNX25, SORT1, SP4, SRGAP1, SRGAP2, SRGAP2B, SRSF12, ST6GALNAC3, ST8SIA5, SUPT3H, SYCP3, SYNE3, TAMALIN, TBC1D16, TBXAS1, TCN2, TFCP2L1, TLR2, TPK1, TSC22D3, TXNIP, USP24, UST, VAPA, WASHC2A, WDR81, WNT5B, ZBTB16, ZDHHC14, ZFAND5, ZFP36L2, ZNF189, ZNF470, ZNF562, ZNF706, ZNF846

Column: NIHMS1835045-supplement-Supp_table_45_13.xlsx-PKP2_control-Gene
Genes (109): ABLIM2, ACKR3, ADM, ALCAM, ANXA1, APH1B, ARRDC2, ARRDC3, ATP1B3, AXL, C2orf76, C5, CCDC40, CCL3L1, CCND3, CCNH, CD99, CELF2, CHKA, CHORDC1, CHPF2, CHPT1, CLEC4E, CNRIP1, CPM, CREB5, CSGALNACT1, CTDSPL, DDIT4, DUSP1, EBI3, ELL2, ELMO1, FAM117B, FGL2, FKBP5, FMN1, FOS, FOSB, FOXN3, GALNT18, GALNT2, GLIS3, GRAPL, GREB1, HBA2, HBB, HECTD4, HERPUD1, IMMP2L, INSR, JUN, KLF2, KLF6, KLF9, LDLR, LIPE, MAN1A1, MPPED2, MRC1, NBPF26, NET1, NETO2, NHSL1, NOC3L, NRG1, NSG2, NUDT16, OGFRL1, PDE3B, PDK4, PER1, PICALM, PSME4, PSTPIP2, PTEN, PTPRG, RGS1, RGS2, RHOB, RUNX2, SERPINF2, SGK1, SLC14A2, SLC19A2, SORT1, SRGAP1, SRGAP2, SRGAP2B, SRGAP2C, ST6GALNAC3, STT3B, STXBP6, SUPT3H, TCF7L1, TEKT3, TMSB10, TSC22D3, TXNIP, UST, WASHC2A, WNT5B, ZDHHC14, ZFAND5, ZFP36L2, ZNF189, ZNF367, ZNF502, ZNF846

Column: NIHMS1835045-supplement-Supp_table_45_13.xlsx-PVneg_control-Gene
Genes (49): ALCAM, CCND3, CD99, CHKA, CLEC4E, CPM, CSGALNACT1, CSMD1, CTDSPL, DIP2B, DOCK5, DSCAML1, ELMO1, FKBP5, FOXN3, GAB1, GLIS3, GRAPL, IL3RA, INO80D, INSR, KLF9, MAN1A1, MRC1, NCOA3, NHSL1, NPPB, PDE3B, PDGFC, PELI2, PICALM, PRKCH, PSME4, PSTPIP2, RASGEF1B, RNF115, SH2D4A, SLC26A3, SLC27A6, SLC30A10, SORT1, SRGAP1, SSH2, TBC1D19, TBXAS1, WASF2, ZBTB16, ZNF644, ZNF846

Column: NIHMS1835045-supplement-Supp_table_45_13.xlsx-RBM20_control-Gene
Genes (53): ACACB, ALCAM, AXL, CCND3, CCNH, CHPT1, CLEC4E, CPM, CSGALNACT1, DDIT4, DUSP1, ELMO1, FAM117B, FGL2, FKBP5, FOS, GABBR2, GFOD1, GLIS3, GRB10, HCLS1, INSR, KCNMA1, KLF9, LRFN1, MAN1A1, MPPED2, NHSL1, NPPB, NUDT16, P2RY12, PDE3B, PDE7B, PDK4, PRKCH, PSME4, PSTPIP2, RPUSD2, SDC2, SERPINF2, SLC1A3, SLC2A5, SORT1, SRGAP1, SRSF12, ST6GALNAC3, TRPM3, TSC22D3, TXNIP, USP53, ZBTB16, ZNF367, ZNF846

Column: NIHMS1835045-supplement-Supp_table_45_13.xlsx-TTN_control-Gene
Genes (123): ACACB, ACTA1, ADGRG6, AHDC1, ALCAM, ALDH1L2, ANTXR1, ARID1B, ARRDC2, ATP5MC3, C2orf76, CALCRL, CCND3, CD163, CD99, CDC42EP3, CELF2, CERS6, CHKA, CHPT1, CLEC4E, CPM, CRISPLD2, CSGALNACT1, DAAM1, DDIT4, DEPTOR, DLGAP2, DOCK5, DTNA, DTX2, ELMO1, FAM117B, FAR2, FGD2, FGD4, FKBP5, FMN1, GAB1, GALNT2, GARNL3, GFOD1, GLIS3, GPSM1, GRB10, GREB1, HBA2, HBB, HCLS1, HECTD4, HERPUD1, HNRNPUL1, IMMP2L, INSR, ITGB8, KBTBD12, KLF9, LRP11, MAN1A1, MB, MRC1, MS4A4E, MTURN, NCOA3, NHSL1, NOC3L, NPPB, NUDT16, OGFRL1, P2RY12, P3H2, PDE3B, PDK4, PICALM, PIEZO1, PMS1, PRKCH, PSME4, PSTPIP2, PTEN, PTPRG, RBP7, RCAN1, RNF212, RPS6KA2, SERPINF2, SESN1, SFXN5, SH2D4A, SIRT5, SLC19A2, SLC1A3, SMAP2, SMPX, SNX25, SORT1, SPATA9, SRGAP1, SRGAP2, SRGAP2B, ST6GALNAC3, SUPT3H, SYNE3, TBC1D16, TPK1, TPM1, TRIM7, TSC22D3, TXNIP, UCN, USP24, UST, WASHC2A, WNT5B, ZBTB16, ZDHHC14, ZFP2, ZFP36L2, ZNF189, ZNF275, ZNF367, ZNF846, ZNG1E

Column: NIHMS1835045-supplement-Supp_table_58_8.xlsx-control_LMNA-Gene
Genes (53): ADAMTS8, AK5, APOD, BIN3, BTG1, C3orf49, CCL2, CFD, CLCF1, CNTN6, CTNND2, CTSC, DAG1, DCN, DHH, DLEU7, EGR1, FADS2, FHL2, G0S2, GDPD1, GEM, JAG1, LRP1B, MB21D2, MGP, MUC6, MYOCD, NR4A1, NR4A3, NRCAM, OAF, OGN, PAPSS2, PDE10A, PDE4D, PLEKHA4, PLIN4, POLR2F, PTX3, RELN, S100A6, SAT1, SHMT1, SLC7A14, SPP1, SPRY1, SSNA1, TMEM100, TMEM47, TNFRSF12A, TNFRSF19, ZNF804B

Column: NIHMS1835045-supplement-Supp_table_58_8.xlsx-control_PKP2-Gene
Genes (137): ABCA1, ABL2, ACTA1, ADAM19, ADAMTS8, ADARB1, ALCAM, ALPK2, ALPK3, ANGPTL4, ANKRD1, ARHGAP20, ARHGAP23, ASB2, BACH1, BHLHE40, BTG1, C11orf96, CACNA1C, CACNB2, CALCRL, CBR1, CCL2, CD200, CD44, CDH6, CLCF1, CNTN6, COL18A1, COL5A3, COL8A1, CTNNA3, CTSC, DIXDC1, DLEU7, DMD, ELF3, EMP1, FADS1, FADS2, FGF12, FGFR1, FHL2, FOXD3, FRMD5, GAS2L3, GLDN, GRIK1, HDAC3, HELB, HES1, HMCN2, INSIG1, JAG1, JUNB, KIFC3, KIRREL3, KLHL31, LAMB1, LIMCH1, LOXL3, LRRC4C, LRRTM3, MAP1B, MCAM, MICALL2, MLKL, MOXD1, MPPED2, MT-ATP6, MUS81, MYH6, MYOCD, MYOF, MYPN, NAMPT, NAV2, NGF, NHSL1, NINJ2, NOD1, NPPB, NR4A1, NR4A2, NR4A3, NRCAM, NRP1, NRP2, OAF, OPCML, OSMR, PA2G4, PAPSS2, PCNX3, PDE3A, PDLIM4, PGP, PKNOX2, PLAT, PLEKHA4, PLIN4, PMEPA1, POLR2F, PPARGC1A, PPFIBP1, PPM1L, PTX3, RASAL2, RASSF8, RDH10, RDX, REL, RRAD, RYR2, SAT1, SHMT1, SLC8A1, SNTB1, SPHK1, SPP1, SPRED3, SPRY1, SSBP4, ST6GALNAC2, STAT3, SYNPO2, TECRL, TNC, TNFRSF12A, TNFRSF19, TP53INP2, TSPAN9, TTN, UBASH3B, UGCG, ZEB2, ZNF804B

Column: NIHMS1835045-supplement-Supp_table_58_8.xlsx-control_PVneg-Gene
Genes (16): CACNA1C, CLCF1, FGF12, FGFR1, FHL2, LXN, MYBPC3, PPARGC1A, RWDD1, RYR2, S100A6, SLC24A4, SLC8A1, SPP1, TNFRSF12A, TTN

Column: NIHMS1835045-supplement-Supp_table_58_8.xlsx-control_RBM20-Gene
Genes (45): ADAM19, ADAMTS8, ARHGAP23, ATP10B, BHLHE40, BIN3, C11orf96, CACNA1C, CHST15, CLCF1, CNTN6, COL5A3, CR1, CTNNA3, DAG1, DLEU7, ELF3, FADS2, FGF12, FHL2, IER5L, LRRTM3, NEXN, NHSL1, NR4A2, NRCAM, OAF, PDLIM4, PES1, PMEPA1, POLR2F, PRKCQ, RUVBL1, RYR2, SH3BP5, SLC15A3, SLC8A1, SPP1, TNC, TNFRSF12A, TTN, UBASH3B, USP2, VIPR2, ZNF804B

Column: NIHMS1835045-supplement-Supp_table_58_8.xlsx-control_TTN-Gene
Genes (63): ABCA1, ACTB, ACTG1, ADAMTS8, APOD, ATP1B3, BHLHE40, BIN3, BLOC1S2, BTG1, C11orf96, CATSPERB, CCL2, CLCF1, COL5A3, DLEU7, EFEMP2, ELF3, FADS2, FHL2, FSHR, GAS2L3, GCNT7, IER5L, JAG1, JUNB, LGALS3, LITAF, LRP1B, MARCKS, MCAM, NAMPT, NR4A1, NR4A2, NR4A3, NRCAM, OAF, PDLIM4, PERM1, PGP, PLA2G2A, PLEKHA4, POLR2F, PPP2R2B, PRAG1, PTX3, RELN, S100A6, SAT1, SETBP1, SH3BP5, SHMT1, SLC3A2, SPP1, SSNA1, TNC, TNFAIP3, TNFRSF12A, TNFRSF19, TSSC4, TUBB, VIM, ZNRF2

Column: NIHMS1835045-supplement-Supp_table_44_5.xlsx-LMNA_control-Gene
Genes (12): A2M, CPM, CSGALNACT1, CXCL10, FAR2, FKBP5, GCLC, PDK4, SLC1A3, TBC1D16, TGFB2, ZBTB16

Column: NIHMS1835045-supplement-Supp_table_44_5.xlsx-PKP2_control-Gene
Genes (16): A2M, CD163, CPM, CSGALNACT1, ELMO1, FAR2, FKBP5, FMN1, FOXN3, HS3ST2, MAN1A1, PDK4, RGS1, SLC1A3, SRGAP2, ZBTB16

Column: NIHMS1835045-supplement-Supp_table_44_5.xlsx-RBM20_control-Gene
Genes (6): CCL4L2, HMOX1, IL10, MMP19, PLAU, SLC1A3

Column: NIHMS1835045-supplement-Supp_table_44_5.xlsx-TTN_control-Gene
Genes (5): FKBP5, PDK4, SLC1A3, ST6GALNAC3, ZBTB16

Column: NIHMS1835045-supplement-Supp_table_12_12.xlsx-control_LMNA-Gene
Genes (738): A2M, A4GALT, ABCC9, ABCG1, ABR, ABRA, ACACA, ACADVL, ACAT1, ACBD5, ACOT8, ACSS2, ACTB, ACTG1, ACYP1, ADAM12, ADAM23, ADAMTS15, ADAMTS7, ADCY5, ADGRE5, ADRB1, ADRB2, ADRM1, AK2, AKAP9, ALPK2, ANAPC15, ANK1, ANKRD16, ANKZF1, AOPEP, APBB1, APEX1, APH1A, APOBEC2, APOD, APPL1, AQP7, ARL6IP4, ART1, ASAH1, ASAP3, ASB10, ASB16, ASB18, ATAD3A, ATF7, ATG16L2, ATG9A, ATP11A, ATP2B4, ATP5F1C, ATP5IF1, ATP5MC1, ATP5ME, AUP1, AURKAIP1, B3GALT2, B3GAT2, B4GALNT3, BCAM, BCAS2, BCKDK, BCL11A, BCL7C, BCO2, BDNF, BHLHE40, BLVRB, BMP7, BSG, BZW2, C10orf71, C14orf180, C1R, C1S, C2orf68, C9orf72, CA1, CACNB2, CADPS2, CALCOCO2, CAP2, CARM1, CBR3, CCDC12, CCDC9B, CCL2, CCND3, CCNL2, CD58, CDC37, CDCA2, CDCA7L, CDH13, CDK18, CDK6, CEACAM19, CEP85L, CERS4, CES2, CFAP418, CFD, CHCHD10, CHCHD5, CHDH, CHL1, CHRM2, CHST9, CHTOP, CIRBP, CKM, CLASRP, CLIC5, CMYA5, CNN2, CNPPD1, CNPY4, CNTNAP3, CNTNAP3B, COG5, COL25A1, COL3A1, COL6A2, COMMD10, COQ10A, COQ7, COQ8A, COQ8B, CORIN, CORO6, COX5A, COX5B, COX6A2, COX7A1, CPLX3, CPS1, CREB3L1, CRIP2, CRLS1, CSRP3, CTNNA3, CTNNBIP1, CXCL12, CYC1, CYP4V2, DAAM1, DBNL, DCN, DDAH2, DDIT3, DENND1B, DENND2B, DHRS7C, DIPK1A, DISC1, DMAC2, DNAH11, DNAH3, DNAJA3, DNAJC17, DNAJC19, DNASE1L1, DNPH1, DOP1B, DPF3, DPYD, DPYSL4, DTWD2, DUSP1, DUSP22, DUSP3, DYNLT1, DYRK3, ECSIT, EDA, EDF1, EEF2K, EFHC1, EFHC2, EGF, EHD4, EIF1B, EIF2B3, EIF2B4, EIF4A2, EMC3, EMILIN1, EML1, EMP2, ENDOV, ENO3, ENO4, ENOSF1, ENY2, EPB41, EPHB1, ERCC1, ESRRA, ETV6, EVA1A, EXOC7, EYA1, FABP3, FAM107A, FAM120A, FAM219B, FAM43A, FAM78A, FBLN1, FBLN2, FBN2, FBXW7, FBXW8, FGD6, FGF12, FHIP1A, FHL2, FHOD3, FLOT1, FLOT2, FN3K, FNBP4, FOS, FRK, FSD2, FTL, FUCA2, FUZ, FYB2, FYCO1, FYRD1, G0S2, GAB3, GADD45B, GALNT16, GALNTL6, GAS2, GATA4, GCNT2, GDPD1, GEM, GGT7, GJA1, GLA, GLYR1, GNG7, GPI, GPNMB, GPR22, GPT, GPX3, GRAMD4, GRIP2, GRK5, GRM8, GRXCR2, GSS, GSTK1, GYS1, GZF1, H1-0, H2BC21, H3-3A, HAND2, HAX1, HCFC1R1, HDAC1, HEATR5B, HECW2, HERC2, HEY2, HGSNAT, HIVEP3, HMG20B, HMGN3, HMOX2, HNRNPA1, HNRNPA1L3, HOOK2, HRH2, HSF1, HSF4, HSPA12A, HSPA1A, HSPB1, HSPB3, HSPB7, HTR4, ICA1, IDH2, IER3, IFITM3, IFNGR1, IFRD2, IFT81, IGFBP6, IL1RAPL1, ILF3, IMP4, IMPA2, INPP5B, IRF2, IRF2BP2, ISCU, ISOC1, ITFG2, ITGA3, ITPRID1, JMJD6, JUP, KANK2, KCNE2, KCNIP2, KCNJ8, KIF22, KIFC3, KLF6, KLHDC8B, KLHL31, KLHL7, KLRG1, KY, KYAT1, LAMA4, LAMA5, LBH, LDAF1, LDHA, LHFPL6, LMAN1L, LMNA, LMOD3, LNPK, LPCAT3, LPCAT4, LRP1, LRP4, LRRC10, LRRC14B, LRRC2, LRRC39, LRRFIP1, LRRTM3, LRRTM4, LRSAM1, LRTM1, LSAMP, MACROD1, MAN1C1, MAN2A2, MAP1LC3A, MAP2K2, MAP3K14, MAPKAPK3, MAST2, MAT2A, MAVS, MBOAT1, MBP, MCEE, MCRIP2, MCRS1, MED10, MED25, MEF2C, MEIS1, MEIS2, METTL21A, MFHAS1, MFSD11, MGAT4C, MGP, MGST1, MICAL3, MICOS13, MID1IP1, MKRN3, MMACHC, MOG, MORF4L1, MPC1, MPDU1, MPG, MPPED2, MRPL41, MRPL55, MRPS21, MTA1, MTCH1, MTUS2, MUL1, MYH6, MYH7B, MYL3, MYL6, MYL7, MYO1E, MYOCD, MYOM2, NAPA, NAPRT, NAV1, NDRG2, NDRG3, NDUFA1, NDUFA13, NDUFA2, NDUFAF8, NDUFB9, NDUFS5, NDUFS7, NDUFS8, NDUFV1, NEIL1, NFIL3, NFXL1, NIN, NIPSNAP3B, NKX2-5, NLGN1, NMNAT1, NMRK2, NMT1, NPEPPS, NR0B2, NR4A1, NR4A3, NRAP, NRDE2, NRP1, NSUN5, NT5C, NTM, NTMT1, NUCB1, NUDT4, NUDT8, NXN, OBSL1, OGFOD2, OPLAH, OPTN, OSBPL2, OTUB1, PAIP2B, PATJ, PBRM1, PBX1, PCOLCE, PDCD5, PDE1C, PDE4A, PDGFRB, PDHX, PDPN, PECR, PER3, PERM1, PFDN5, PFKFB2, PFKM, PGAM2, PGM1, PGPEP1, PHACTR3, PHKG1, PHTF2, PITPNM2, PKIA, PKM, PKNOX2, PKP2, PKP4, PLA2G15, PLA2G2A, PLCB2, PLCL2, PLEKHA5, PLEKHJ1, PLN, PLPP7, PMP22, PNKP, PNRC2, PPARGC1B, PPFIBP1, PPP1R12B, PPP1R13L, PPP1R16A, PPP1R17, PPP1R1C, PPP1R3B, PPP1R3C, PPP1R3E, PPP2R5C, PPTC7, PRDM16, PRELID2, PRRG3, PSMA7, PTDSS1, PTGES2, PTMA, PTP4A3, PTPA, PXDNL, PYGM, PZP, QKI, QPRT, RAD23A, RALYL, RAPGEF4, RAPH1, RASGRP3, RBFOX1, RBFOX2, RCAN1, RCCD1, RERG, REV1, RFXANK, RGS3, RGS6, RHBDD3, RHOQ, RHOT1, RHOT2, RIC3, RNF122, RNF181, RNF207, RNF213, RPL22, RPL27A, RPL3L, RPS6KA3, RRAD, RSAD1, RSU1, RTL8A, RTL8C, RUNX1T1, S100A4, S1PR3, SAMD4A, SAT1, SAT2, SBK1, SCAND1, SCN1A, SCN9A, SCPEP1, SCUBE3, SDHAF4, SDK1, SDR39U1, SEC14L5, SELENBP1, SELENOS, SELENOW, SEMA4B, SEMA5A, SERF2, SERPINB1, SGCB, SH2B3, SH3KBP1, SH3RF2, SHTN1, SIAH1, SIRT6, SLC12A7, SLC16A7, SLC25A37, SLC25A39, SLC25A6, SLC27A1, SLC27A6, SLC29A1, SLC2A4, SLC2A4RG, SLC33A2, SLC35F1, SLC35H1, SLC36A1, SLC36A2, SLC38A7, SLC39A14, SLC41A1, SLC4A3, SLC7A5, SLC8A1, SLCO5A1, SLIT3, SMARCD3, SMCO1, SMDT1, SMN2, SMPD1, SMTN, SMTNL2, SMYD1, SNAP23, SNRNP70, SORBS2, SPAG7, SPATA12, SPATA20, SPDYE1, SPHKAP, SPSB3, SPTLC3, SREBF1, SREBF2, SRP9, SRSF10, SRSF2, SSNA1, STAT3, STEAP1B, STEAP3, STEAP4, STK17A, STK38, STRIP2, STX10, STX16, STXBP6, SUGP2, SUMF1, SUMF2, SUN1, SUOX, SYNGR1, SYNM, TACO1, TAF8, TBX20, TCEA3, TEAD1, TEAD2, TECR, TENM2, TENT5C, TESC, TEX2, THAP7, TIMM13, TIMM44, TIMP1, TINAGL1, TKT, TLE2, TLN2, TMED4, TMEFF2, TMEM120A, TMEM120B, TMEM129, TMEM132B, TMEM143, TMEM160, TMEM161A, TMEM176B, TMEM208, TMEM220, TMEM38A, TMEM63B, TMEM65, TMEM67, TMLHE, TNFRSF19, TNIK, TNNT2, TOB1, TOM1, TOX, TPCN1, TPM2, TRABD, TRAM2, TRAPPC3, TRIM55, TRIP10, TRIQK, TRMT9B, TRMU, TRNAU1AP, TRPC4, TRPM7, TSPAN9, TSPEAR, TTC3, TTYH2, TUBGCP2, UBAC1, UBE2L3, UBE2O, UBXN4, ULK3, UNC5B, UPF2, UQCC2, UQCRH, URM1, USP39, VDAC1, VIPR2, VSIR, VWC2, WBP2, WDR62, WNK1, WWOX, XPO4, XRCC6, YIPF2, YWHAZ, ZBTB43, ZFTRAF1, ZNF10, ZNF141, ZNF302, ZNF331, ZNF552, ZNF554, ZNF565, ZNF566, ZNF638, ZNF7, ZNF714, ZNF749, ZNF76, ZNF784, ZNRF1
